Paper: PMC10787014 (part 2 of 3)
Source: Rummagene, which extracts columns of genes from supplementary tables. Genes are given as human symbols even where the study used another organism, and not in the table's order.

Column: mmc1.xlsx-up_RS_vs_PS-Unnamed_7
Caption: Supplementary Table S1
Genes (1837): PPP1R1B, IL13RA1, NUPR1, UBR2, SURF6, SNX10, ICA1, CRTAP, HOOK2, ATXN1, PAK1IP1, ZHX2, MAP3K10, RRAGC, ZBTB24, RELL2, DDX20, SEC24D, FOXN3, MAP4, CASP9, ANKRD2, MICALL1, CRK, KBTBD4, PTPRM, FHOD1, MAP3K2, LATS2, APP, PCMTD1, TIMM44, EP300, RND2, SDHC, DISP1, ACTR2, ZNF768, CALU, CAVIN1, ZC3H12A, TCEAL1, ZBED4, ACTRT1, CREBBP, ZFX, TRIB1, VASH2, ATXN7L2, DAG1, FGF18, NR4A2, FOXJ1, PRDM1, GABPB2, CHKA, SLC17A9, RENBP, PAQR5, SAXO2, RELL1, AHRR, PHF6, TAX1BP3, TSHZ1, SMCP, ADCY2, ERF, TRPS1, PPP2R5A, PPP1R12B, DDI2, LAMC2, FSTL3, CCDC184, NAMPT, FAM167B, FAM114A1, DPYSL2, KLF7, ARMC12, BEND4, CRADD, CCL2, RRS1, FNDC3B, GJA1, CDHR1, ROBO4, GPKOW, RAB3IL1, KANK2, KIF17, FHAD1, OGFOD1, GARIN2, RRP15, PHLDB1, ITPKC, NCOA7, NALF2, C4orf17, NCBP2, PPP1R26, AHR, DMWD, POLB, RETREG1, CCDC9, SPATA7, UBQLN3, TEKT5, THOC2, RAB5A, TIFA, EDNRB, SESN2, XKR8, SERTAD2, LRAT, ARL4D, KHNYN, BEST1, WEE2, CD37, CFAP141, FBXO39, FOS, MARCHF10, CDC42BPG, ZC3HAV1, AFF1, MAFA, ZNF696, KLF11, MTMR14, TEX264, DNAJA4, SKI, ALDH7A1, BACH2, AMMECR1L, MAP3K3, ASAP1, EFNB2, RSPRY1, ZBTB8A, BCORL1, POC1A, FHL5, DUSP6, NUCB1, SLC24A3, SPATC1L, FAM81B, ACTL9, ITIH4, TMEM243, IRGC, MED13L, TPT1, CDK5R1, MYLK, TNFAIP1, DNMBP, NSDHL, ECM2, SNAI1, DEGS1, OTUD5, INO80D, LMNA, SLC25A36, INSR, SERPINH1, CYYR1, ZNF316, RIN3, PLXNA2, BCAM, EXT1, IL4R, WDR3, MTF1, CHD6, EPB41L1, IRF1, AGPAT2, LUZP1, NOL11, PHF13, USE1, KLF9, SRRM4, SLC7A5, MEX3C, TXNDC9, ADAMTS4, DMRTA2, TMTC2, VGLL3, IRAK1, TNS1, PPM1A, TRMT6, SEPTIN10, PMFBP1, VEGFA, PANX1, MRPS35, RGS3, MLKL, KIF5C, DLGAP4, COL4A4, THOC6, BEX4, BICDL1, IER5L, CFLAR, EPB41L2, SNX18, NOA1, FBN1, FBLN5, DOCK5, LRP10, FNIP2, VAX2, APC2, SRPK2, TENT5A, CBX4, KLF13, RAB33B, SIPA1L2, ZBTB20, BRCA1, RAB12, CRIM1, FLI1, PICALM, PER1, ZFHX3, ARFGEF3, ADPGK, RGMA, PMEPA1, ZNF614, IQCF1, KCNC1, ANO8, GLA, APBB2, LOX, COL6A3, CFAP161, ENG, PTP4A1, TAMALIN, PDP1, CCT2, FLVCR2, PALB2, FAM76B, FSCN1, IVD, MAGI1, HBEGF, MAPKAPK5, APOA1, RAB1B, TRAF3IP2, OSGIN1, MIDEAS, STX6, PALM3, ZNF445, HECA, OR52E4, CRCP, FBRSL1, FOXC1, C1orf115, CDKN1A, ADTRP, SACK1F, PLEKHG5, CPEB2, ADGRB2, MTHFD1L, ATXN2, DUSP18, TIMM17B, ARID5B, RCAN1, IPO7, ERG, LRIG1, MGAT5, PHYHIP, IQCF6, TSPAN6, AMER2, PIK3IP1, RILPL1, PCYT1A, GEMIN4, PRKCQ, GPN3, GSTO2, DUSP3, SPMIP8, PFKFB2, SH3BP5, KIF14, ADGRA2, MKNK1, ZFP36, KCNAB3, OAZ3, UTP6, CAPZB, SLC16A3, MAST4, TPST1, LRP6, LCOR, PLP2, RILPL2, OLFM2, WWC3, TEX38, TLE4, NFATC1, PFN2, GEMIN5, SLC1A4, PRSS23, SAMD9, NEXN, WDFY3, AK1, GBA1, AEBP1, EHBP1L1, FGF2, SLC1A5, ALDH18A1, FMOD, ACTRT3, KDM5C, PCDH17, PRKCG, TMC5, EPB41L3, STPG1, CIMIP2C, PRSS55, TNIK, AFF4, ANKRD11, SLCO3A1, NFIA, HOMER1, PLXND1, RAB35, KLF10, SH3PXD2B, PLCD4, EPAS1, ZBBX, SPARCL1, SULF1, MAFF, RNF25, EEF1D, RIPK1, FILIP1, PCSK7, TEX26, EMP2, BCAR1, TLE1, SRRM5, PCDH1, COL1A2, NUP153, TMEM201, BBX, TNS2, BRIX1, RRAGD, PCBP2, CALD1, MTARC2, LRRIQ4, NID2, ADAMTS1, FDFT1, TENT2, SYNPO2L, UBALD1, ESM1, PBDC1, VCAM1, DDX21, GK5, PROX1, RALB, OLFML3, F2R, FAM180A, MAP7D1, SUV39H2, ID1, SLC25A37, GNA13, LHX6, JRKL, PDPK1, ATN1, CTNNA1, EDN1, SPEM2, THYN1, TRIM72, MFSD6, PATL1, KLHDC4, MAML1, ODAD4, CHCT1, TEF, STAM, MRPL15, NFE2L1, OSR2, RHOBTB1, ZZZ3, PGAM1, PIM1, CARMIL1, BACH1, ZNHIT3, CUL9, POLR3C, BCL6, TRIB3, NRP2, SLC30A5, VWA1, RASSF8, RHOF, PPAN, GLS, C8orf89, SH3RF2, CYP26B1, BICRA, CAPN2, HCLS1, GRK4, PELI1, BSDC1, STK40, FOXO6, ZKSCAN5, SGF29, CXXC5, ASAP2, SCART1, ATF5, ACVR1, SDC3, HIF1A, MXD4, JARID2, SLC39A7, POGZ, SIX5, PRSS58, PAIP1, TRIM4, KRT8, RAB42, IER3, CCL5, GABARAPL1, PDZD8, KAT5, BMP2, PGAP4, CCDC166, PDE4A, FLNA, NFKBIB, RLBP1, PALM2AKAP2, MIER2, DENND1B, COL18A1, ZNRF3, FOSB, VWF, CIMAP1D, NGEF, CD93, GTPBP2, LRP5, AUTS2, PLK1, MAP3K5, CYP11A1, GPD1, HMGA1, G0S2, PPP4R2, NOTCH1, ANKRD10, RHOB, ASXL3, LRRN1, TSPAN1, BRAF, TRIM36, PBXIP1, LHX9, TAF7L, ROPN1L, IRS1, CHRNB3, CSF1, RASSF2, DLX6, CLK3, UBXN6, ATXN7L1, KCNQ2, IGDCC4, TASOR2, NOL4, KPNA1, TM4SF1, SLC25A25, PATJ, MAP6, UBE2J1, WNT3, PLK2, JADE3, MYO1C, GARIN3, FOXP1, HSDL2, CFAP144, SPACA1, DACT1, TANC1, GASK1B, IRAK2, NABP1, STYXL2, DKC1, PEDS1, UBTD2, PLEKHO1, HSPA1L, ABHD16B, GATAD2B, BAG3, PPEF1, SCARA3, PDLIM7, NEURL1, BAG2, SUN3, EFNB1, NPR2, DYNLT3, SOX5, RND1, PRDX4, CCDC171, TIPARP, SREBF1, SPARC, EPDR1, LRFN2, ITPRIPL2, GTSF1L, KLHL21, KPNA3, MAP2K3, HOXD10, TCF7L2, ANTXR2, PPP2R2B, CFAP107, MEF2D, CTU2, MYH7, CEP170, SHANK3, ZNF304, RNF19B, SLC35A4, REL, TRIB2, FLT1, JOSD1, CCN2, ENSA, MYCT1, BCL10, IL1R1, TPM4, ATL3, JAG1, PHLDB2, ZNF503, HSD17B11, RAI1, MFGE8, SERGEF, HLX, MAPRE2, LRRC8B, SLC6A2, LRRC8D, TSSK1B, CISH, TTC7A, ATXN7, HTATSF1, TIGD5, IRGQ, TIMP3, DST, CUL4B, PCDH10, CLIP1, EPHB3, WNK3, CEP83, STARD7, CYP1B1, SMC1A, RCSD1, PALMD, PPP1R15A, ANKMY2, IFNAR1, CXCL12, RAB2B, PECAM1, CDC42BPB, SH3BP2, INPP4A, IDI1, GLB1L2, TSKS, TRAPPC11, SEMA6A, TSPYL2, TPM3, POLR1B, EMP3, CIMIP4, IVL, FAM78A, SOBP, SGK1, EDNRA, SPATS2L, C4A, IPPK, PDILT, RNF38, TLE3, RGCC, CD248, FGD6, CAVIN3, ATOSB, FOXL3, ELF1, ME3, C2CD2, EHD4, NHSL1, EFHB, HK1, CDC42EP3, PRMT5, GPC1, PAK3, RNF39, FJX1, F8, TCF4, MR1, ELK3, RAD23B, ACE, INTS5, PTCH1, BRD3, NFKB2, KLF4, NR2F6, ZNF496, USP9X, PCYT1B, KDR, CLDN5, MTCL2, ABLIM1, PLD3, TBATA, WWTR1, ELFN1, CORO2B, RRN3, OTUD4, TOR1AIP2, CTTNBP2NL, TUBA4A, SEMA6D, LRATD1, BTBD8, MTRES1, OSBP2, TNRC18, USP15, AKNA, SGMS2, LAMC1, OSBPL8, DUSP10, EPHA4, REM2, SMAD7, DCAF10, PLCB3, BCR, C1orf87, UBE2NL, FAABTP, IGF1R, PPL, PRSS37, CAMLG, ANO6, C2orf42, SLC3A2, THSD7A, INSL3, THBD, GPRC5A, OTUB2, CAMSAP1, USP25, LTBR, ZNF577, DNAJC28, KLF16, ZCCHC8, PTH1R, HIC2, CRYBG1, RABEP1, MTUS1, CDKL5, SPRED2, KIAA1217, CCT8L2, GPT2, PREX1, MTMR9, PPP1R11, ETF1, CIMIP6, GALM, MKNK2, HAPSTR1, TESK1, SOX13, SMAD5, CIZ1, HUWE1, OLFML2B, DHRS4, RBPMS, SMG9, NUFIP2, CLK1, NCOA3, CCNQ, ZNF576, QTMAN, ATOH8, SFMBT2, TENT5D, ATP1B1, ADAMTS7, UTP15, SPP1, COL4A2, PAXBP1, ZNF75A, TGFBRAP1, SYNPO, SLC10A1, TNIP2, MAGEB10, CIMAP2, PRICKLE2, PLEKHB1, TES, ZNF543, AKAP3, TLNRD1, CA5B, ELK4, DDX3X, TJAP1, ARC, COL1A1, TRA2A, LARP6, PRNP, GJA9, STARD8, H1-7, RBM10, DEMA1, RNF40, MAPK14, EPHA2, TMBIM6, TIAM2, COL12A1, EZR, NR2F1, C11orf91, CEBPZ, EIF2AK2, PRRG1, APOBEC4, SPATA20, SPMAP2, SLC36A1, VIM, GSPT2, YOD1, RBBP5, PATZ1, RASGEF1B, FGL2, ARHGDIA, MNT, PJA1, ZNF667, TRPM3, CTSB, CIART, REST, PARP8, EMC10, N4BP1, NRIP1, TRIOBP, SPZ1, NBR1, PPP1R18, SYNPO2, ZFYVE9, ZNF516, PTDSS1, HERPUD2, ZNF462, DLD, SLK, NOVA2, EHD2, ZBTB46, BDKRB2, APLP2, FBXO24, NIN, ENTPD5, ID2, DES, LRRC10B, MAF, UNC5B, NFIB, SORBS1, RNF19A, RNF183, RASD1, CHMP4A, HIC1, DDI1, MYH11, VCAN, ZFPL1, GNAI2, RASA3, ITPRIPL1, BMPR2, BHLHE40, CRYBG3, MIOS, CRYAB, XYLT1, BAG4, BAMBI, MYL6, MRPL50, TEKTL1, LYSET, SPMIP1, URB2, SPATA6L, UBE2H, ENDOD1, ZBTB7A, CCNI, PP2D1, PCDH18, SKIC8, BRWD3, STC1, AMOTL2, SHROOM4, CAMKV, NOL9, RAP1B, FAM135B, ANKRD6, NR1D2, MEX3D, USP2, NPTX1, SKIL, ANKEF1, SSH1, NEU1, SYN3, RBBP6, LIMCH1, BEX3, FSAF1, CAMSAP2, SMAD3, PPID, MAP3K8, SRF, PDZD9, MEIOSIN, SYT3, MEX3B, ZMIZ1, FZD7, ARHGAP24, ARID3A, TLCD3A, NAV1, FUNDC2, RDH16, PNRC2, PPP1R15B, MYBPC1, FBXL19, DUSP4, HHATL, ARHGAP10, LONRF3, IL6R, CHD3, PDGFRA, SLC16A1, PAN3, KDM2B, LOXL1, TGIF1, DRC11, FOSL1, SBSN, MECP2, CDC14A, IAH1, KCNJ14, IFNAR2, SCAF11, FOSL2, FAM187B, RIC1, LIPE, NUTM1, F11R, TP53TG5, SLC34A1, SPMIP9, ZNF609, ARL9, MFHAS1, PI15, MYLIP, TICAM1, EGR3, TET3, EAF1, GBA2, PRR12, KLHL28, FCHSD2, CIC, CALR, SERPING1, CTIF, ADAMTS2, PTGR3, TBR1, CKAP4, RGS2, CREB3L2, SEMA7A, EEIG1, NID1, TMCC3, SEMA3G, CDKN1B, GLIS2, MTIF2, CORO1C, ZCCHC13, PQBP1, AKIP1, LAS1L, SIPA1L1, FEZ2, CHST7, TMEM184B, MLIP, UBE3A, CMIP, ASB8, CYP1A1, PIK3R4, MSMO1, HIVEP2, PRSS51, CACNA1H, PODXL2, CATSPER1, RAF1, AKIRIN1, RFX3, INHBA, TRMT10B, SLC46A2, SPSB1, AMOTL1, PNP, NR1D1, BEX1, DLC1, CLIC4, ACP4, CCPG1, UBE2A, TBX1, LMTK3, ZHX1, CARS2, PDK4, ZCCHC24, CLEC14A, THAP11, PDCD4, FBXO32, DUSP8, PRM2, CGNL1, ZMYND8, CDK13, DBI, PLAGL1, SLC22A14, ITGB1, TBC1D9B, CREB3L1, EIF5B, AIP, DVL3, HSPA14, SMKR1, THOC5, AZIN2, SULF2, THBS3, FAM219A, AFG1L, PPP1R21, PHLPP1, ARRDC4, ADGRL2, ANXA9, PCBP4, ZFHX2, DAAM2, DUSP16, TMF1, C4orf51, ST13, SEPTIN9, ABCF3, CIITA, IQGAP2, SPMIP4, F5, WFS1, FAM170B, TOR1AIP1, SLC75A1, TMEM260, SPRY4, APLNR, RBM38, ISG20L2, RIBC1, FLNB, COL5A1, DOP1A, PARD3, ZFC3H1, TCF7, RRAGB, TMEM232, CDYL, CCDC42, GPRC5B, S1PR2, ECI2, FAIM2, URGCP, PALLD, LRRC8A, CLK4, USP28, SASH1, APOD, LRATD2, MYBBP1A, PGK1, SLCO5A1, TIMM29, COMMD6, ATP11C, SOD3, LRRC70, CHST3, MAP2, GRAMD1A, ATF3, OTUD6A, PRR14L, SCAP, CNN1, NPEPPS, SELP, TADA2B, MIB2, SPATC1, PNKP, BHLHE41, C10orf62, GLIS3, CD151, KIT, TRPM6, KNOP1, PPP4R1, SAYSD1, ADD1, UBA5, ASB17, ABCC1, GALNT2, CDH22, FZD8, TRIO, UBD, HIP1R, TNFRSF1A, TMEM131L, BCL9L, NFKBIA, CCIN, ENC1, TSPAN18, NR2F2, GPAT4, FREM2, SSX2IP, DLL4, KLF6, PTX3, RNF139, SOCS6, NFATC2, ADAMTS9, WDR81, IRS2, ATRX, ZNF662, SLC25A12, SYNGAP1, PIGB, IGFBP7, LGALSL, DLG5, CCND2, CCN1, C16orf78, FAM177A1, ARRDC5, NKAP, CCNL1, OSBPL10, KLHL15, MTCL1, EXOSC4, MOB3C, NFKBIE, RPS6KC1, NTN1, ENAH, NDUFA1, CPED1, PPRC1, LTBP3, MYOM1, CBX2, PDGFB, DIDO1, ARID3B, DTX4, FAM76A, EMP1, NR5A2, CCDC160, SPAM1, MMRN2, ARHGEF6, FHL3, SREBF2, AKAP4, RBMX2, DCBLD2, TRAF3, CDH5, LHFPL2, TBX3, ANXA4, PDE12, PSAP, SAXO1, CDC25B, CA2, RASIP1, CABS1, MAMLD1, PRRC2C, IRF2BP2, UNKL, GADD45G, CIMAP1C, BCL7A, NOTCH4, JMY, SLC41A1, LTBP4, CITED2, EDDM3B, PLBD1, RCC1, ACAP1, FRAT2, PLAAT3, LRRC8C, TMEM132D, ACO1, RESF1, TRIM45, CARHSP1, MIDN, NCOR2, THY1, GMEB2, TMEM239, NCK2, AXL, SLCO2A1, EIF4G1, NRARP, MAPT, COL4A3, MILR1, KIF21B, MAFG, WTAP, YTHDF1, LPIN1, ETV3, TTC33, IQCH, TPPP2, GCLM, CYB561, PRKAR2A, TMCO2, FAM222A, RUNX1T1, CLSTN2, LDLRAD4, LTBP1, ZBED8L, ACTN1, CSRP2, MTMR2, EVA1A, SNRNP48, LMO2, TFE3, COL6A2, EXD2, TSKU, PAQR7, SEPTIN3, NARF, PLEKHG3, EPOP, MPZL1, NONO, ATG5, MBNL1, GDI1, CREB5, ZYX, DCAF1, PPP4R3C, RAB11FIP3, RAI14, MMP2, FRMD4B, RASD2, EGFR, ERICH6, SNX33, MYC, MAP1A, IGSF6, FILIP1L, LRRC18, TRANK1, RAB26, ZKSCAN1, ALPL, SERPINE1, LIMA1, APBA1, HES4, PLEKHM1, HOXC9, TP53BP2, SNAPC4, MINK1, HEYL, HOXD8, FZR1, NAV3, SMTN, PLOD1, LRRC52, HDAC7, RASGRP3, SPMIP7, GDNF, MST1R, FLACC1, ITM2B, ZFP28, RARA, DRC4, LITAF, RTN4RL1, HSPA12A, LARP4, NAB1, SCN1B, IGF2R, CDC42EP1, PTPN21, BMP6, CCDC186, USF1, KIAA0930, GAL3ST1, RRP8, TMEM97, TEX46, NDST1, IZUMO3, FZD1, ANKRD61, USP50, CSTF2, WHAMM, C10orf90, TCP11, RNF144B, SKP1, MDN1, LYZL6, ASPH, SPATA6, DLGAP3, OTUD1, CCDC188, ZSWIM4, TNIP1, TMEM181, ATF4, ETNK2, ATP1A4, ANGPTL4, NAV2, CNNM2, KLF5, SLC30A4, ZC3H4, IFIT1, C2orf78, FAM133A, RBM47, GARIN4, GRAMD2B, NVL, LRP2BP, PPP1R13B, TRMO, CEBPA, PNKD, CXCL2, QRICH2, AJUBA, RHOJ, CD44, CAMK4, GEM, TAF5L, ARHGEF2, GCM1, H1-0, NKRF, ACRV1, CHSY1, C16orf46, PALM, NECTIN4, LMOD1, CAGE1, PLAU, CCSER2, ATP2B1, FTMT, RANBP2, LPP, PLAGL2, RNF128, TGFBR2, MSI1, ASB5, PRSS54, MSH6, SLC43A2, EFNB3, SYNE2, CAVIN2, HSPG2, CNOT9, PLEKHA6, ATP6V1G1, FRMD4A, NR4A3, STARD10, EGR2, S1PR1, FRAT1, DLG4, EBF1, MAML2, ZNF280C, CPNE2, TMEM204, ZBTB1, ACTN4, SYNJ2, NHSL3, ATG2B, GNA12, FSTL1, PDK3, MGAT3, C6orf163, MYT1L, DORIP1, FAM53A, SAMD4A, IFIT2, TOB2, POGK, TGFB2, AGO2, ZNF133, CYP21A2, KCTD11, DSP, ODF1, STAB1, SPEF2, LMBR1L, SNTB2, TEKT4, SLC36A2, UPB1, MX1, CRISPLD2, GCNT4, PDCD7, DUSP1, EMILIN1, ST18, FLRT2, PBX2, CDV3, PDE4D, EHBP1, TMX4, TSPAN12, MTUS2, RMDN2, GPR135, FZD5, CTRC, CCDC88C, PHF12, CREG1, AREG, NIBAN1, SNRNP35, SVIL, CBX8, H1-3, TDP1, SRSF7, ARRDC3, TRIM56, G6PD, SCRT1, ASXL1, MFSD11, SLC6A8, PLEKHG1, MTRR, NRP1, PHC2, STXBP1, C20orf141, DYNC2LI1, S100A10, TP53INP2, NES, CCDC150, NEUROD2, MYO9B, MATCAP1, CHD5, NUAK2, ETS1, ZSCAN20, TBC1D9, GADD45A, EIF4E3, PHF8, PLPP6, DACT3, PUS1, PIP5K1A, PLEKHA1, DYNLL2, DUSP5, HIPK4, PHACTR1, DYRK1B, ADNP, RAB43, LRRC27, FLNC, MACF1, PCDHAC2, RRAD, ARID1B, TRIM42, CLCN6, SPATA21, S100A11, OGDH, NPC1, DDHD1, TGFBR3, AKAP9, LAMC3, CABYR, TEX50, TCF21, ACKR3, INPP1, SCD, TEAD1, SIRT4, ALDH3A1, EFS, KITLG, DCHS1, SH3GL3, EDEM1, CDK16, C16orf90, KDM4B, TLCD1, HSF2, PLPBP, CHST11, CPD, STRN3, TOX, ANKRD28, CFAP263, REC8, PWWP2B, DRD1, TRIM8, NLN, NPNT, ZFP36L1, PCDHGA4, VGF, MRRF, GGCX, UBE2O, CSNK2A2IP, TMEM184C, SLC39A14, DSCAM, FAM89B, CCNYL1, ZMIZ2, TNS3, SPMIP10, MGLL, GRIPAP1, SOX11, LIN54, MAPK7, RTL5, NHERF1, SCG5, ECM1, TANC2, HELB, TMEM8B, FOXO1, ARID1A, TPST2, ZNF532, SCP2, SERTAD1, ARHGAP30, MAP4K4, BEND3, BCL9, TNFRSF1B, ZNF395, CSNK1G2, TNFRSF21, BICRAL, ZEB2, ARHGAP12, BZW2, TET2, PEX12, GAP43, ARHGAP31, OSR1, RLIM, RNF212B, PCSK1N, ITGA5, UTRN, CHAC1, SPRY1, ZNF292, HOMEZ, FRMD6, RFX1, DNAH10, SPPL2C, ORAI2, ARMC5, HEXIM1, SOX18, MISP, ZNF629, STAG1, NIM1K, LPAR1, TMEM106A, HS6ST1, KCNH3, PDZRN3, KIRREL1, TGM2, DYDC2, KIF3C, CYP17A1, FAM111A, COL6A1, ARHGEF1, NAT9, RGS16, POLR1G, ZNF683, PROKR1, NEDD9, FAM50A, ADM, PDLIM5, AP3D1, KMT2C, LTN1, LRRC32, MMP14, NFE2L3, DENND2A, TNXB, GAB2, ACTL7A, SOCS1, RNF121, TRUB2, SH3PXD2A, DGCR8, ARHGEF10L, CSRNP1, KANK1, PHLPP2, CATIP, HDAC9, SPATA45, PRKCH, GATA6, FAM171B, BCL2L14, LRP12, VWA3B, CHST2, IMPG2, DCUN1D3, HSPB6, TYSND1, UROS, SLC6A6, CXorf58, ZBTB34, NFIX, RAP1GDS1, REXO1, GFY, ABLIM3, LSMEM1, YWHAH, TPM1, SEC31B, F3, TSC22D4, MYL9, TMEM100, IRF2BP1, C1QC, PCDH12, BRI3BP, FMNL2, SLC41A2, ATP6V1E1, ADAMTSL1, ANAPC1, SLC25A24, ZNF219, STAT3, ZNF521, RRP7A, TNP2, ANKS4B, ARRDC2, CYLC1, ZNF287, HIPK2, APOE, NEK9, SCP2D1, MID1IP1, CBLB, SETBP1, AR, SSC5D, WDR20, A2M, RSPH4A, OGT, CD226, NUDT21, POP7

Column: mmc1.xlsx-down_RS_vs_PS-Unnamed_7
Caption: Supplementary Table S1
Genes (594): THRAP3, ZFP64, FOXG1, STRN4, PRX, GNAO1, UBOX5, PLAA, PPP1R3B, STIM1, CNOT10, SEL1L, LYAR, BFAR, TDRD6, GLT8D1, BRMS1, SLC25A35, C1orf94, DNAJC9, LHX2, PHTF2, IKBKB, SYVN1, ASCC3, LMAN1, FBRS, DCAF8, ATG4D, ARMC9, CSTF2T, DDX19B, BRWD1, SEC24B, SRPRB, SLC37A4, PCDHGB5, RBM46, PPP1R3C, SERTAD3, ZMYM5, ESPL1, TYSND1, LURAP1L, ZSCAN9, ZNF174, EMC1, MON1B, VMA22, ARMC3, TUBG1, DCAF17, KPNA4, MCTP2, CEP290, POU3F1, AGO1, SPG7, ZNF184, TRIM11, CCDC97, CCDC142, SH2B3, SEC11A, CBFA2T2, LIG3, POC1A, GALR2, FANCM, HECTD1, FDXACB1, PCM1, NMNAT2, GIT2, NFIC, PDE3B, TRPC7, PSIP1, HDIP1, NSUN6, CENPT, DFFA, TRIM24, PRPSAP1, ALDOA, DUSP18, RAB11FIP2, ASF1B, CDKN2C, FHL2, SOX6, TNPO3, ZSCAN12, EVC, SLC18B1, SHOC1, SLC30A1, SGSM2, SCNN1G, LPAR5, CCDC12, CHST15, AMFR, ZSCAN16, ARMC8, ANKRA2, MBD2, C8orf48, OTUD6B, POLH, PUS10, USP53, SLX4, ASCC2, SEC62, CCDC112, IFFO1, SIRT6, DIABLO, TMEM214, GALNT10, PHF21A, GOT1, MEIOC, CRYBG3, DEF6, BSPRY, RPGRIP1L, ZNF367, SCTR, ENTHD1, RHNO1, ZNF773, ZNF26, ANGPT1, ACP2, CIT, NCK1, USP39, DRG2, C9orf43, KIF9, WDR77, EEFSEC, AOX1, PDE7B, CLDN4, PCDHB1, MAP2K7, CCDC15, RGS22, MEDAG, TCOF1, ANKHD1, NFATC3, RIOK1, SGO2, PIAS1, KATNIP, RFC1, TAOK2, MLLT10, ST14, TCFL5, TDRD5, CC2D1A, BCL2L13, IFT74, NAV2, KPNB1, OSBPL2, HADHA, UPF1, KLHL18, LARS2, ITFG2, ANKS1A, CCDC30, ZBTB35, CENPU, PGBD1, RPL26L1, SLC17A5, PPP2R5D, SLC9C2, UNC79, GLYATL3, RUNX2, STX18, DPP8, CDADC1, PIN1, ACTR10, MON2, DHDDS, CCDC134, SYNGR4, DNAJC2, FAM187A, GCC2, PIP4K2C, NOX4, WDR48, MKS1, IPO8, DNTTIP2, GPATCH2, GASK1A, RWDD2A, CEP85, PTCHD3, FBXO3, HNRNPLL, BLZF1, POLR3B, C11orf65, AXDND1, SAXO6, STXBP5, TRIM32, CKAP2, DCTN4, GTF3C6, EIF2B1, MTF2, IFT27, SH3D19, CD27, GOLIM4, RNF180, GPR107, ALDH1A2, TMEM184A, RHBDD1, FSD1L, DNAH10, FGFR1OP2, ADAMTS3, LARP1B, ERP44, PACSIN2, OXA1L, SBF2, CENPC, BNIPL, RHOH, PHF3, SV2B, TIMM44, EFCAB5, TECTA, ZCCHC2, RBM44, MTFR1L, SLAIN2, C14orf119, CEP97, MPDU1, CMTR1, ERCC4, TPR, KIAA2012, CRACD, NDNF, ARAP2, CDK5R2, TROAP, IHO1, AK7, DCTN2, SNAP23, PPARD, CFAP61, SNTG1, PLCH1, IRAK3, ZNF512, GGNBP2, MYEF2, NCOA5, HMG20B, DDX6, SEC23IP, ARV1, SUPT7L, E2F8, LETM2, NR2E1, HORMAD2, SETX, ACCSL, ADORA3, GCNT3, CHTOP, SYT14, ZNF569, SPCS2, DNAJB1, KCNT1, PPIP5K1, PPIB, GPATCH11, SEPTIN12, MLYCD, USP35, BLTP1, FBXL12, MRPS33, VEZT, DNAAF2, ATP9A, KARS1, IL17RD, FBXO48, PCDHGA4, PGM1, DNMT3B, BOLA1, DBF4B, PEX11G, PHOX2B, STOML1, TRIM39, FAM89A, ZNF165, NUP210L, CENPF, AKAP11, CWF19L2, ZNF684, TMEM127, CLDND1, ASXL2, SHE, RXYLT1, IDH1, EME1, ELF2, SYNRG, PROK2, VMAC, DDIAS, C19orf44, TDRKH, CLIP3, GIN1, TXNDC16, VPS37C, F13A1, GRPEL2, SPOUT1, CHD9, PRIMPOL, HCN3, ZNF510, REXO2, PRMT9, SNUPN, BAZ2B, NEK4, DDX28, HYCC1, ADARB2, MPHOSPH10, MYO9A, CSMD3, LAMB3, ULK4, UQCC4, SPATA1, TFAP2B, MYBL1, ZSCAN29, SYNJ1, ABCB8, MRPL24, BNIP1, ACER3, PCGF6, MARCHF9, NISCH, NANS, MRPL54, RAD51AP1, ZNF689, GTF2A1, SLC25A19, DNAH1, EXTL3, HDHD3, WDR47, AP5B1, MED1, RBM28, HYAL4, SNX27, FKBP15, GMNN, SLC24A1, TANGO6, METTL1, HAUS6, AHCTF1, GLYR1, CLCN7, ZBTB43, PPA2, CDC27, ZNF638, CHD8, MYCN, CLEC11A, MTMR4, SPTBN4, FAM186B, DR1, PASK, MED7, SUGP2, POLR1E, NPFFR2, GTPBP8, DPH2, TTLL6, GRM1, CAPZA1, RNF34, TNIP3, PIGL, RFX7, ZNF454, RASL11B, GRIK5, DDX24, SETDB1, BRAP, RPS6KL1, HMX2, ETV5, IQCC, MADD, CCNB2, PIK3C2B, CEP152, SMARCC1, TENT5B, CRAMP1, DCTPP1, USPL1, LCORL, MED18, SYCE1, GOLGA1, YLPM1, SHISA7, FAM217B, DNAH17, POLR2C, ILRUN, ST7L, CELSR3, CDC45, TSLIG3C, CTR9, ANKRD54, ASGR2, MRPS31, TIAL1, NUP42, ZNF791, PCBP1, BPGM, DDB1, NEU3, KCTD2, FAM170A, NIPAL3, KCNJ2, OLFML3, DLG5, BIN3, STRADA, TSR1, SNX22, SRSF4, MAP1LC3B, LIG4, MACROD2, PIGO, FAM114A2, TMEM106A, EXOC3, MTCL1, PIGT, INVS, RNF20, AEN, WARS1, ZKSCAN5, DIAPH1, CPLANE1, STRBP, TNN, SMC6, BBS9, NUDT5, AAR2, PIK3R3, TNKS, LMTK2, EDEM2, COMMD9, DDX54, CCR4, NCOA4, ZNF232, SOX5, CEP250, LRP11, HDDC2, POLI, RABL3, PJA2, ZBTB18, SIRAL1, SLC49A4, KIF20B, MN1, LACTB, DNAJC18, DYNC1I2, KBTBD8, PWWP2A, IFT22, HORMAD1, GALNT14, BOLL, GGN, CERS3, ATP6V1C1, CHURC1, PRPF4, LUC7L2, ELAPOR1, SMYD4, ZCCHC17, CALML5, KIZ, DNMT1, ICA1L, CKAP2L, SPECC1, WDFY1, JPH4, MATCAP2, BRF1, PRDM16, GOLGA7, SKAP2, SENP1, KAT7, ANKRD50, ADAMTS15, UPF2, ZNF609, MYH3, SAC3D1, DDX42, RAB8A, ASB2, PRMT6, CPLX2, GAS2L3, NUMB, MYDGF, MRPS12, CASD1, ZNF84, EIF2B3, PPP4R3B, ESCO1, BMS1, WNT3, TRIM38, SLC22A15, SH2B1, ANKRD27, TTK, CACYBP, MAST3, ATRN, CLCN3, TMPRSS12, LRIF1

Column: mmc1.xlsx-down_RS_vs_PS-Unnamed_13
Caption: Supplementary Table S1
Genes (26): CLIP3, ERP44, ATG4D, CERS3, DNAJB1, ZBTB18, CENPU, GTF3A, ZSCAN9, KIZ, KCNJ2, CMTR1, PPP4R3B, PRMT9, TRPM2, CENPC, SRPRB, MED7, GRIK2, HNRNPLL, AGO1, SRSF4, CRAMP1, SEC62, KAT7, ANGPT1

Column: mmc1.xlsx-up_PS_vs_SPG-Unnamed_7
Caption: Supplementary Table S1
Genes (518): UAP1, MNS1, SMARCA2, NANS, CD247, STRIP2, RGS22, NEK10, DRC2, PYM1, NIT1, TMEM161B, PARP4, IRGC, KIF14, POLH, FBRS, JMJD6, TRIM11, CRYBG3, POLR3B, WDR93, SNX27, FAM193A, EIF4B, EYA3, C2orf78, ATRIP, ZNF25, TRIM33, SERTAD3, MLH3, WDR19, HSF5, FNTA, AHI1, FANCD2, NOL4L, CEP131, ZCCHC2, JKAMP, MDC1, USP44, BSN, SCML4, DDIT4L, TERB1, ZNF646, ST8SIA3, CIMIP6, JHY, PHYHIPL, TDRD1, RBM26, INTS6, ATG4D, SLAIN2, PLCH1, RAD54L, AP3B1, TRPT1, GALNT14, MYBL1, CHAF1A, KIF9, DCAF10, ARHGAP33, AK7, USP20, UBQLN3, CLEC11A, CRACD, RAE1, FNDC11, ASPNAT, SYCP2, SNAP23, NR2E1, SHE, ACTL7A, TFAP2B, SAC3D1, CBFA2T2, CATSPERE, PCM1, TSSK2, JCAD, NMNAT2, STRN4, IFT27, SETD2, TRIM39, CEP89, SPAG1, DRC10, PSMC3IP, FAM50B, CABYR, LXN, REG4, EIF4G3, CCR4, PIGQ, PRPF40A, BBOF1, SUCO, NUP153, CYB5R1, ANKRD35, SHLD2, ENTPD7, DNM1, NUP50, MFAP1, MPI, KANK3, TMEM214, SLC18B1, ODC1, MATCAP2, RAP1GAP, TECTA, GGN, DNAJB6, KPNA2, AZIN1, LETM2, CCDC92, ARHGAP9, LRRCC1, ENKUR, DRG2, ATXN2L, C22orf31, FAAH, PPP2R5C, RBM11, SOX6, GOLM2, FOXM1, ACAD9, SCMH1, ST6GAL1, CPEB4, HSD17B4, RMND5B, ANKS1A, DNAAF2, PLK1, PPP2R5E, CLIC3, TTLL5, PATL1, KLHL10, SPATA4, ZNF45, HCN3, MTOR, PIK3R1, FUT8, PDE3B, PRKCZ, S100PBP, PNRC1, ASCC2, PROK2, HVCN1, FRYL, ZKSCAN5, DNAH10, LYAR, ZDHHC5, NISCH, WNK1, NIBAN2, ZNF683, ZNF689, BOLL, SPOUT1, TRIM37, PASK, METTL1, ADRB2, LHX1, RPGRIP1L, CEP85, ZNF541, ZSCAN29, HYAL4, C18orf21, PPHLN1, MTMR2, ODAD2, RIBC1, TEX2, CDK19, VPS37C, MTFR1L, ZC3H14, LUC7L2, BLZF1, MCTP2, CUX1, DHX16, RAD18, KCNN4, FAM161A, EFCAB5, MTF1, PTGES2, EI24, CEP152, KRCC1, WDR87, AGBL2, RBM5, POMT2, FAM170A, MRPS33, PROKR1, DDX24, PWWP3A, CEP295, RAB8B, SMURF1, SRRM3, SYNRG, FAM187A, FGFR1OP2, ALMS1, CHRM2, ABHD8, NMRK1, MOK, MLLT10, MARCHF3, SAP30L, CIPC, CFAP251, DCP1B, MBTD1, ZC2HC1C, FAM53B, PLEKHM1, CRNKL1, KIAA2012, NUDT5, SHCBP1L, MARCHF9, CDKN2C, LURAP1L, PRDM16, CCDC88A, NEK4, PER2, CATSPERT, FMN1, LIPE, TCP11, VPS13A, DNAJC2, PHF1, CFAP97, IPO8, SOX30, C19orf44, TTC16, CENPF, OS9, CFAP44, DDX42, FAM13B, RGS3, SENP1, CFAP36, UGGT2, RUSC2, PARP8, PCDHGB5, PTBP2, POT1, NAV2, TMEM106A, CLIP4, UBFD1, SLC25A38, H1-7, MN1, FOXD3, HOXA10, CDS1, GCNT3, CEP135, CCP110, MGAT4A, RANBP1, ROGDI, FIRRM, KIF15, FAM217B, CEP128, CKAP2L, ESPN, HEATR3, CFAP65, PINK1, TAF3, DMRT2, PRPF3, CLCN7, RSPH6A, EYA2, ARID3C, PHKG2, HMMR, CLCN3, CCDC178, SKOR2, PPP1R3E, CAB39L, PPA2, PIK3R3, DNAI7, MTSS2, EIF2B3, FEM1C, MORN2, C16orf46, GGNBP2, GCC2, PROCA1, PDLIM1, AKT1S1, AGBL5, MON1B, PNPLA2, NALF1, SKAP2, SACK1F, ZNF703, CUL3, MEPCE, RHOV, EXTL2, DRC9, CPLANE1, BAZ2B, DNAAF1, RUNX2, MEF2A, ACTN3, SRSF10, C1QL4, KLHL20, PUS10, ARL14EP, C22orf23, SSB, CYB5D2, CD209, FAR2, MXI1, MRPL24, ATL1, ANLN, PRKCG, ITSN1, FKBPL, LIN7A, TIGD4, KDM5B, CIBAR1, SMC6, CNGA4, SPEF2, DNTTIP2, CCNB2, BIN2, TOR1AIP2, PLEKHM2, PPP4R3B, SPIRE2, USP53, GGA2, MYO9A, IMPA1, LRIT1, MEIOC, CIT, PRSS54, CHCT1, KBTBD8, CUTC, POC1A, LIPI, RWDD2A, HS3ST3B1, MORF4L1, PCLAF, NSUN7, MBD1, NEK11, DRC7, SYT16, ATP9B, USP12, RBSN, CCDC87, ANKAR, BRD2, LARP1B, DCTN2, SV2B, HDHD3, MAPKBP1, MEDAG, TYSND1, LMO7, SHISA7, LRRC63, FCGR1A, MAP2K2, FBXW8, DUSP18, KIF3B, C1orf94, GLT1D1, TASOR, NR2F1, FAM135A, UPF3A, DHX32, MTUS1, SYCE1, CELSR3, CEP120, MAPRE2, PHTF1, DCAF5, DNAJB1, STIM1, KCMF1, PRKACA, KREMEN1, FSD1L, PPP1R9A, DNAJC9, IFT22, BIRC2, BSCL2, NUMB, IK, DNAH6, CEP164, CDK5R2, RSBN1, LIMS2, PPP6R1, DRC5, DRC3, ZNF609, PCDHGA4, SEPTIN12, PACSIN2, C10orf62, SRSF4, OSBP, MTG1, TSSK3, C21orf91, CUL4A, EIF2B2, PRCP, BRF1, TTC28, SLC22A16, ITPRIP, TRIM38, ARL4A, RNGTT, PCSK4, DNAI3, NFS1, TRIM69, EPHA4, FNDC3A, TMEM94, LRRC73, SH3YL1, AQP11, THSD1, HIPK4, ECSIT, AEN, PAPPA2, KIF22, ZNF239, SPMAP2, SUGP2, PKNOX2, ZNF592, SH2B3, MAPK15, NKTR, RAB11FIP5, SPATA16, TDRD3, GRK4, TIPRL, KAT7, PACRG, CELF4, CCDC38, MROH2B, AOAH, TTC6, ENTHD1, NAPB
